Gene lists read by software from the paper's tables and supplementary files (Rummagene). Names were converted to human gene symbols, whatever the organism studied; row order is not kept.

Genes (164): AAMDC, ADAM19, ADIRF, AKIP1, ANKZF1, ANLN, AP4B1, APOBEC3B, ARL6IP6, ARMC10, ASS1, ATL3, ATP2C1, AXL, BDH1, BORCS8-MEF2B, BSCL2, C20orf96, CALD1, CCND1, CD46, CD63, CDC25B, CIART, CLOCK, CMTM7, COL12A1, CRAT, CYBRD1, CYLD, CYP24A1, DBP, DDX60, DKK1, DMAC2L, DNASE1L1, DSG2, DSG4, EEF1D, EGR1, EHD1, EIF3C, ELF4, ETV4, FAM222B, FGFRL1, FN1, FNDC3B, FOS, FXYD3, G0S2, G3BP1, GABRP, GALC, GAS2L1, GPRC5A, GUK1, H2AJ, H3-3A, HDAC9, IGFBP6, IGFL1, IKBKG, INHBA, IP6K2, KAT5, KCNN4, KCTD2, KRT15, KRT19, KRT7, KRT8, KRTAP2-3, LAMTOR1, LTBP3, LYSMD4, MAPK3, MCRS1, MEPCE, MICAL1, MORF4L1, MTFR2, MTRR, NBL1, NDRG2, NME4, NR1D1, NR1D2, PARP9, PCBP2, PCGF5, PDHX, PGAP2, PHF19, PIMREG, PLAGL1, PLEC, PLPP2, POLE3, POLR1D, PPP1R12A, PPP5C, PRKAB2, PTHLH, PTK2B, PUF60, RAD17, RIOK3, RMDN3, RNF14, RNF38, RPAIN, RPRD2, RPS17, RRM2, SCO2, SIK1, SLC25A32, SLC35B2, SLC37A2, SLC9A8, SMN2, SPSB2, SRI, ST3GAL3, ST3GAL4, STON1, STX16, SULF2, SYT8, TCAIM, TEAD2, TEF, TGM2, THBD, THBS1, THRA, TIMP3, TMEM14A, TMEM25, TNFRSF10B, TNFSF10, TOB1, TRIM22, TRIM47, TSPAN4, TSPYL1, TVP23B, TWF1, UBN1, UGDH, UPK3B, XRCC3, YAP1, YEATS4, ZBTB14, ZFAND1, ZFP62, ZFYVE27, ZNF211, ZNF28, ZNF79, ZP3, ZSCAN31
Column: fj.201700693R.st1.xlsx-si-CLOCK_vs_scrambled__ZT32-Unnamed_1
Caption: Click here for additional data file

Genes (213): ADAM19, ADIRF, ADRM1, AKIP1, ALDOC, AMZ2, ANLN, ANO1, ANXA11, APTX, AQP3, ARL6IP6, ARMC10, ARTN, ATG9A, ATL3, AURKA, AXL, BAG5, BCL2L11, BHLHE41, BST2, CALD1, CALML3, CASP8, CCDC51, CCM2, CCND1, CD46, CDC25B, CDIPT, CDV3, CIART, CLOCK, CMPK2, COL12A1, CRABP2, CRIP1, CSPG4, CTNND1, CUX1, CYBRD1, CYP24A1, CYP4F3, DBP, DCBLD1, DCXR, DDX60, DESI2, DHCR7, DKK1, DSG2, DSG4, EHD1, EIF3CL, ELF4, ENC1, ERAP1, ERF, ETV4, FAAP20, FAM219A, FGFRL1, FKBP2, FN1, FXYD3, FYCO1, GALC, GLB1, GLIPR2, GLUD1, GNAL, GSTO2, HMGA1, HSP90AB1, ICOSLG, IDH3B, IFI27, IFI44L, IFI6, IFIT1, IFIT3, IFITM1, IFNK, IGFBP6, IGFL1, IL20RA, INHBA, INTS6, ISG15, JOSD2, KANSL3, KIFC3, KLHL7, KRT15, KRT19, KRT8, L1CAM, LAMTOR1, LDAF1, LEPROT, MAX, MBOAT7, MICAL2, MID1IP1, MMP2, MORF4L1, MORF4L2, MSN, MTHFD1L, MX2, MXRA5, MYO1B, NAPB, NDRG2, NFATC4, NFIX, NIPSNAP3A, NOL8, NR1D2, NSRP1, NTAQ1, NUP62, OAS2, OSBPL9, PAFAH1B3, PAIP1, PAQR6, PARD3, PCBP4, PCLAF, PER3, PIK3IP1, PINLYP, PLEC, PML, POLR1D, PPP1R12A, PPP4R3B, PTHLH, PTPA, PUF60, PUS1, RANBP3, RBFOX2, RBM10, RBM39, RCAN1, REL, RIOK3, RMDN3, RNF14, RNF146, RPAIN, RUSC1, SCG5, SDC1, SDCBP, SEC31A, SEMA3C, SERPINE1, SET, SIK1, SLC22A23, SLC37A4, SLC52A2, SMARCA1, SMG7, SNX14, SPG21, SPINT1, SRI, STOML1, SULF2, SUMF1, TARS1, TEAD2, TEF, TGFBI, TGM2, THBD, THBS1, TIMP3, TMEM126B, TNFRSF10B, TNFSF10, TNIP2, TPGS2, TRAK1, TRIM22, TRIM32, TSEN15, TSPYL1, TTC1, TUBA1A, TVP23B, TWF1, UBL7, UGDH, UHRF1, USP19, VAMP3, WTAP, XAF1, YAP1, ZBTB14, ZFYVE27, ZNF133, ZNF185, ZNF3, ZNF513, ZNF644, ZSCAN31
Column: fj.201700693R.st1.xlsx-si-CLOCK_vs_scrambled__ZT44-Unnamed_1
Caption: Click here for additional data file

Genes (57): ADAM19, ADIRF, ANLN, ARL6IP6, ARMC10, ATL3, AXL, CALD1, CCND1, CD46, CIART, CLOCK, COL12A1, CYBRD1, CYP24A1, DBP, DDX60, DKK1, DSG2, DSG4, EHD1, ELF4, FGFRL1, FN1, FXYD3, GALC, IGFBP6, IGFL1, INHBA, KRT15, KRT19, KRT8, LAMTOR1, MORF4L1, POLR1D, PUF60, RIOK3, RMDN3, RPAIN, SIK1, SRI, SULF2, TEF, TGM2, THBD, THBS1, TIMP3, TNFSF10, TRIM22, TSPYL1, TVP23B, TWF1, UGDH, YAP1, ZBTB14, ZFYVE27, ZSCAN31
Column: fj.201700693R.st1.xlsx-Overlap-Unnamed_1
Caption: Click here for additional data file

Genes (11): BMAL1, CLOCK, CRY1, CRY2, DBP, NR1D1, NR1D2, PER1, PER2, PER3, RORA
Column: fj.201700693R.st1.xlsx-Canonical_CLOCK_genes-Unnamed_1
Caption: Click here for additional data file

Paper: PMC5892724
